Paper: PMC7765153
Gene lists read by software from the paper's tables and supplementary files (Rummagene). Names were converted to human gene symbols, whatever the organism studied; row order is not kept.

Column: pharmaceuticals-13-00462.nxml--Target_Antigen
Caption: the Food and Drug Administration (FDA) for the treatment of various types of cancer (**Table 1**)  Antibody–drug conjugates (ADCs) approved by the Food and Drug Administration (FDA)CD33CD30HER2CD22CD79bNectin-4Trop-2BCMA
Genes (5): CD22, CD33, ERBB2, TNFRSF17, TNFRSF8
